Paper: PMC7681227
Gene lists read by software from the paper's tables and supplementary files (Rummagene). Names were converted to human gene symbols, whatever the organism studied; row order is not kept.

Column: ol-21-01-12286.nxml--Gene_symbol
Caption: mRNAs were downregulated (Fig. 4A). The top 10 differentially expressed mRNAs are listed in **Table I**  Top 10 differentially expressed mRNAs following treatment with polyphyllin VIIHSPA1BADMHSPA1AHSPH1SLC38A1KLF7MSL1KRTAP2-2KBTBD3TAS2R30
Genes (10): HSPA1A KRTAP2-2 HSPH1 MSL1 ADM KBTBD3 SLC38A1 HSPA1B KLF7 TAS2R30
